Paper: PMC8524175 (part 1 of 4)
Gene lists read by software from the paper's tables and supplementary files (Rummagene). Names were converted to human gene symbols, whatever the organism studied; row order is not kept.

Column: Table2.XLSX-A_-_Venn_whole_cell_proteome-elements
Caption: Click here for additional data file
Genes (2165): AACS AAK1 AAMDC AARS1 AATF ABCE1 ABCF1 ABCF2 ABCF3 ABHD11 ABHD14B ABI1 ABRACL ACAA1 ACAA2 ACAD9 ACADM ACADVL ACAT1 ACAT2 ACBD3 ACIN1 ACLY ACO1 ACO2 ACOT13 ACOT2 ACOT9 ACOX1 ACP1 ACSL1 ACSL3 ACSL4 ACSS2 ACTA1 ACTA2 ACTB ACTBL2 ACTG1 ACTL6A ACTN1 ACTN4 ACTR10 ACTR1A ACTR2 ACTR3 ADA ADAMTS1 ADAR ADD1 ADGRE5 ADH5 ADI1 ADIRF ADK ADNP ADRM1 ADSL ADSS2 AFAP1 AGA AGPS AHCY AHCYL1 AHNAK AHSA1 AIFM1 AIMP1 AIMP2 AIP AK1 AK3 AK5 AKAP11 AKAP8 AKAP9 AKR1A1 AKR1B1 AKR1C1 AKR1C3 AKR7A2 AKT1S1 ALCAM ALDH16A1 ALDH18A1 ALDH1A3 ALDH1B1 ALDH1L2 ALDH2 ALDH4A1 ALDH7A1 ALDH9A1 ALDOA ALDOC ALG2 ALYREF AMPD2 ANKLE2 ANLN ANO10 ANP32A ANP32B ANP32E ANPEP ANXA1 ANXA11 ANXA4 ANXA5 ANXA6 ANXA7 AP1B1 AP1G1 AP1M1 AP2A1 AP2A2 AP2B1 AP2M1 AP3B1 AP3D1 AP3M1 AP3S1 APEH APEX1 API5 APMAP APOOL APPL2 APRT ARCN1 ARF4 ARFGAP2 ARFGAP3 ARFIP1 ARFRP1 ARHGAP1 ARHGAP17 ARHGAP18 ARHGAP35 ARHGDIA ARHGEF1 ARHGEF12 ARHGEF17 ARHGEF2 ARL1 ARL3 ARL6IP5 ARMCX2 ARPC1A ARPC1B ARPC2 ARPC3 ARPC4 ARPC5 ARPC5L ARSA ARSB ASL ASMTL ASNS ASPH ASS1 ATAD1 ATG16L1 ATG3 ATIC ATL3 ATOX1 ATP13A1 ATP1A1 ATP1B1 ATP1B3 ATP2A2 ATP2B1 ATP5F1A ATP5F1B ATP5F1C ATP5F1D ATP5IF1 ATP5ME ATP5MG ATP5PB ATP5PD ATP5PF ATP5PO ATP6V0D1 ATP6V1A ATP6V1B2 ATP6V1C1 ATP6V1D ATP6V1E1 ATP6V1G1 ATXN10 ATXN2 ATXN2L B2M B4GALT1 BAG2 BAG3 BANF1 BASP1 BAX BAZ1B BCAP31 BCAT1 BCCIP BDH2 BGN BICD2 BLOC1S2 BLVRB BOLA2B BOP1 BPNT1 BPNT2 BRK1 BTAF1 BTF3 BTF3L4 BUB3 BUD31 BZW1 BZW2 C11orf68 C12orf57 C1QBP C1orf198 CACNA2D1 CACYBP CAD CALD1 CALR CALU CAMK2D CAMK2G CAND1 CAP1 CAP2 CAPG CAPN1 CAPN2 CAPNS1 CAPRIN1 CAPZA1 CAPZA2 CAPZB CARHSP1 CARM1 CAT CAV1 CAVIN1 CAVIN3 CBR1 CBR3 CBS CBX1 CBX3 CBX5 CC2D1A CC2D1B CCAR2 CCDC124 CCDC22 CCDC47 CCDC50 CCDC6 CCN2 CCT2 CCT3 CCT4 CCT5 CCT6A CCT7 CCT8 CD2AP CD9 CDA CDC37 CDC37L1 CDC42 CDC42BPB CDC42EP1 CDC42EP2 CDC42EP3 CDC5L CDV3 CEBPZ CELF1 CERCAM CETN2 CFL1 CFL2 CHCHD2 CHCHD3 CHD4 CHERP CHMP2A CHMP3 CHMP4B CHMP5 CHMP7 CHORDC1 CIAO2B CIAPIN1 CIRBP CISD1 CISD2 CKAP4 CKB CLIC1 CLIC3 CLIC4 CLINT1 CLIP1 CLIP2 CLNS1A CLPX CLTA CLTB CMPK1 CNBP CNDP2 CNN1 CNN2 CNN3 CNOT12 CNOT3 CNP CNPY2 CNPY3 CNRIP1 COG3 COG4 COL12A1 COL1A1 COL1A2 COL3A1 COL5A1 COL5A2 COL6A1 COL6A2 COLGALT1 COMMD1 COMMD3 COMMD6 COMMD8 COMMD9 COMT COPA COPB1 COPB2 COPE COPG1 COPG2 COPS2 COPS3 COPS4 COPS5 COPS7A COPS8 COPS9 COPZ1 COPZ2 CORO1B CORO1C COTL1 COX4I1 COX5A COX5B COX6B1 COXFA4 CPNE1 CPNE3 CPOX CPPED1 CPQ CRABP2 CRELD2 CRIP2 CRK CRKL CRTAP CRYAB CRYZ CRYZL1 CS CSDE1 CSE1L CSK CSNK2A1 CSRP1 CSTB CSTF1 CSTF2 CTBP1 CTNNA1 CTNNB1 CTNNBL1 CTPS1 CTSA CTSB CTSC CTSD CTSL CTSZ CTTN CTTNBP2NL CUL2 CUL5 CUTA CYB5R1 CYB5R2 CYB5R3 CYCS CYFIP1 CZIB DAB2 DARS1 DAZAP1 DBI DBN1 DBNL DBT DCAF7 DCLK1 DCPH1 DCTD DCTN1 DCTN2 DCTN3 DCTN4 DCTN5 DCUN1D1 DDAH1 DDAH2 DDB1 DDOST DDRGK1 DDT DDX1 DDX17 DDX18 DDX19A DDX19B DDX21 DDX27 DDX39A DDX39B DDX42 DDX46 DDX5 DDX50 DDX6 DECR1 DEGS1 DEK DENR DFFA DHX15 DHX30 DHX9 DIAPH1 DIMT1 DIS3 DKC1 DLAT DLD DLST DNAJA1 DNAJA2 DNAJB1 DNAJB11 DNAJB12 DNAJB4 DNAJB6 DNAJC1 DNAJC10 DNAJC13 DNAJC3 DNAJC7 DNAJC8 DNAJC9 DNM1L DNM2 DNMBP DNMT1 DNPEP DOCK5 DOHH DOK1 DPP3 DPY30 DPYD DPYSL2 DR1 DRAP1 DRG1 DSP DST DSTN DUSP3 DUT DYNC1H1 DYNC1LI1 DYNC1LI2 DYNLL1 DYNLL2 DYNLRB1 DYNLT1 ECE1 ECHDC1 ECHS1 ECI2 ECM1 ECPAS EDC3 EDC4 EDF1 EEA1 EEF1A1 EEF1B2 EEF1D EEF1E1 EEF1G EEF2 EFHD2 EFL1 EFTUD2 EHBP1L1 EHD1 EHD2 EHD4 EIF1 EIF1AX EIF1B EIF2A EIF2AK2 EIF2B2 EIF2B3 EIF2D EIF2S1 EIF2S2 EIF2S3 EIF3A EIF3B EIF3C EIF3D EIF3E EIF3F EIF3G EIF3H EIF3I EIF3J EIF3K EIF3L EIF3M EIF4A1 EIF4A2 EIF4A3 EIF4B EIF4E EIF4EBP1 EIF4G1 EIF4G2 EIF4H EIF5 EIF5A EIF5B EIF6 ELAC2 ELAVL1 ELMO2 ELOB ELOC EMD ENAH ENDOD1 ENG ENO1 ENO2 ENO3 ENY2 EPB41L2 EPB41L3 EPRS1 EPS15 EPS15L1 ERAP1 ERC1 ERCC6 ERH ERLEC1 ERLIN1 ERLIN2 ERO1A ERP29 ERP44 ESD ESYT1 ETF1 ETFA ETFB ETHE1 EWSR1 EXOC1 EXOC2 EXOC4 EXOC7 EXOSC3 EZR FABP5 FADD FAF2 FAH FAHD2A FAM114A1 FAM114A2 FAM120A FAM3C FAM50A FARSA FARSB FASN FAU FBL FBLIM1 FBN1 FDPS FECH FEN1 FERMT2 FGF2 FH FHL2 FHL3 FHOD1 FIP1L1 FIS1 FKBP10 FKBP11 FKBP14 FKBP15 FKBP1A FKBP2 FKBP3 FKBP4 FKBP7 FKBP8 FKBP9 FLII FLNC FLOT1 FLOT2 FNDC3B FSCN1 FSTL1 FTH1 FTL FTSJ3 FUBP3 FUS FXR1 FXR2 G3BP1 G3BP2 GAA GAK GALK1 GALNT2 GANAB GAPDH GAPVD1 GARS1 GART GBE1 GBP1 GCLM GCN1 GDI1 GDI2 GET3 GFM1 GFPT1 GFPT2 GFUS GGA1 GIGYF2 GIPC1 GLB1 GLG1 GLIPR2 GLO1 GLOD4 GLRX GLRX3 GLRX5 GLS GLT8D1 GLUD1 GLUL GMFB GMPPB GMPS GNAI2 GNAQ GNB1 GNB2 GNB4 GNG12 GNL1 GNL3 GNPNAT1 GNS GOLGA1 GOLGA4 GOLGA5 GOLGB1 GOLIM4 GOLPH3 GON7 GOPC GORASP2 GOSR2 GOT1 GOT2 GPD2 GPI GPS1 GPX1 GPX4 GPX7 GPX8 GRB2 GREM1 GRHPR GRN GRPEL1 GRSF1 GSDME GSPT1 GSR GSS GSTK1 GSTM2 GSTO1 GSTP1 GSTT2B GTF2I GTPBP1 GTPBP4 GUK1 GYG1 GYS1 H1-0 H2AC1 H2AC18 H2AC19 H2AC21 H2AX H2AZ1 H2BC15 H2BC21 H3C1 H3C10 H3C11 H3C12 H3C13 H3C14 H3C15 H3C2 H3C3 H3C4 H3C6 H3C7 H3C8 H4C1 H4C11 H4C12 H4C13 H4C14 H4C15 H4C2 H4C3 H4C4 H4C5 H4C6 H4C8 H4C9 H6PD HACD3 HACL2 HADH HADHA HADHB HAGH HARS1 HARS2 HDAC2 HDGF HDGFL2 HDLBP HEBP1 HEBP2 HERC4 HEXB HGS HIBADH HIBCH HINT1 HK2 HLA-A HM13 HMGB1 HMGB2 HMGB3 HMGN1 HMOX1 HMOX2 HNRNPA0 HNRNPA2B1 HNRNPA3 HNRNPAB HNRNPC HNRNPD HNRNPDL HNRNPF HNRNPH1 HNRNPH2 HNRNPH3 HNRNPK HNRNPL HNRNPM HNRNPR HNRNPU HNRNPUL1 HNRNPUL2 HOMER3 HOOK3 HP1BP3 HPCAL1 HPRT1 HRAS HSBP1 HSD17B10 HSD17B12 HSD17B4 HSDL2 HSP90AB1 HSP90B1 HSPA13 HSPA1B HSPA2 HSPA4 HSPA5 HSPA8 HSPA9 HSPB1 HSPB6 HSPB7 HSPB8 HSPD1 HSPE1 HSPG2 HSPH1 HYI HYOU1 IAH1 IARS1 IARS2 IDE IDH1 IDH2 IDH3A IDH3B IDH3G IDI1 IFI16 IFI35 IFIT5 IGBP1 IGF2BP1 IGF2BP2 IGF2BP3 IGF2R IGFBP7 IK IKBIP ILF2 ILF3 ILK IMMT IMPA1 IMPACT IMPDH2 INF2 IPO5 IPO7 IPO9 IQGAP1 IQGAP3 IRF2BPL IRGQ ISOC2 ITGA2 ITGA5 ITGAV ITGB1 ITGB5 ITIH3 ITPA IVD JPT1 JPT2 JUND KARS1 KCMF1 KCTD12 KHDRBS1 KHSRP KIF5B KLC1 KLC2 KPNA1 KPNA2 KPNA3 KPNA4 KPNA6 KPNB1 KRT1 KRT14 KRT18 KRT19 KRT7 KRT8 KTN1 KYAT3 L3HYPDH LACTB LAMA4 LAMB1 LAMB2 LAMC1 LAMP1 LAMP2 LAMTOR1 LAMTOR5 LAP3 LARP1 LARP4 LARS1 LASP1 LDHA LDHB LETM1 LGALS1 LGALS3 LGMN LIMA1 LIMCH1 LIMS2 LIN7C LLPH LMAN1 LMAN2 LMCD1 LMNA LMNB1 LMNB2 LMO7 LONP1 LOX LOXL2 LPP LPXN LRP1 LRPAP1 LRPPRC LRRC47 LRRC59 LRRFIP1 LRRFIP2 LSM1 LSM12 LSM2 LSM3 LSM4 LSM5 LSM7 LSS LTA4H LUC7L LUC7L2 LUC7L3 LUZP1 LYPLA1 LYPLA2 LYRM7 LZTFL1 MACF1 MACROH2A1 MACROH2A2 MAGED2 MAK16 MAN2A1 MAN2B1 MAP1A MAP1B MAP1S MAP2K1 MAP2K2 MAP2K3 MAP2K4 MAP4 MAP4K4 MAP4K5 MAP7D1 MAP7D3 MAPK1 MAPK3 MAPRE1 MARCKS MARS1 MAT2A MAT2B MATR3 MAVS MBNL1 MCAM MCM2 MCM3 MCM4 MCM5 MCM6 MCM7 MCRIP1 MCTS1 MDH1 MDH2 ME1 MEAK7 MESD METAP1 METAP2 MGLL MGMT MGST1 MICAL1 MICALL1 MIF MINPP1 MKRN2 MLEC MMP14 MMUT MOV10 MOXD1 MPHOSPH10 MPI MPP1 MPRIP MPST MRC2 MRE11 MRPL1 MRPL11 MRPL12 MRPL13 MRPL15 MRPL19 MRPL23 MRPL27 MRPL28 MRPL3 MRPL47 MRPL49 MRPS31 MRTO4 MSN MSRB3 MT-CO2 MT1E MT2A MTA2 MTAP MTCH2 MTDH MTHFD1 MTHFD1L MTHFD2 MTMR6 MTPN MTREX MVP MXRA7 MYBBP1A MYDGF MYG1 MYH10 MYH9 MYL12A MYL6 MYL9 MYO1B MYO1C MYO1D MYO1E MYO6 MYPN NAA10 NAA15 NAA50 NACA NAE1 NAGK NAMPT NANS NAP1L1 NAP1L4 NAPA NAPG NARS1 NASP NAT10 NAXE NCAPH NCKAP1 NCOR2 NDRG1 NDRG3 NDUFA10 NDUFA12 NDUFA2 NDUFA5 NDUFA6 NDUFA7 NDUFA8 NDUFA9 NDUFB10 NDUFB4 NDUFS1 NDUFS4 NDUFS5 NDUFS6 NDUFS7 NDUFS8 NDUFV1 NDUFV2 NECAP2 NEFM NEK7 NENF NES NEXN NF2 NFKB2 NHERF2 NHLRC2 NIBAN2 NIFK NIPSNAP1 NIPSNAP3A NIT1 NIT2 NLN NME1 NMT1 NMT2 NNMT NNT NOB1 NOMO3 NONO NOP2 NOP56 NOP58 NOTCH2 NPEPL1 NPEPPS NPLOC4 NPM1 NPM3 NQO1 NR3C1 NRAS NRBP1 NRDC NSF NSFL1C NSUN2 NT5C2 NT5E NTPCR NUBP2 NUCB1 NUCB2 NUCLEOLIN NUDC NUDCD2 NUDT21 NUDT5 NUDT9 NUFIP2 NUMA1 NUMB NUP133 NUP155 NUP205 NUP214 NUP43 NUP50 NUP54 NUP62 NUP93 NUP98 NUTF2 NXN OAT OCIAD1 OGA OGDH OLA1 OPA1 OPTN OSBP OSBPL3 OSBPL8 OSTF1 OTUB1 OTUD6B OXCT1 OXSR1 P3H1 P3H2 P3H3 P3H4 P4HA1 P4HB PA2G4 PABPC1 PABPN1 PACS1 PACSIN2 PAFAH1B1 PAFAH1B2 PAFAH1B3 PAICS PAK2 PALLD PAPSS1 PAPSS2 PARK7 PARP1 PARP4 PARVA PAWR PBDC1 PBK PC PCBP1 PCBP2 PCK2 PCNA PCNP PCOLCE PCYOX1 PCYT1A PCYT2 PDAP1 PDCD10 PDCD5 PDCD6 PDCD6IP PDE12 PDGFRB PDHA1 PDHB PDIA3 PDIA4 PDIA5 PDIA6 PDLIM1 PDLIM3 PDLIM4 PDLIM5 PDLIM7 PDXDC1 PDXK PEA15 PEAK1 PEBP1 PELO PEPD PES1 PEX19 PFAS PFDN1 PFDN2 PFDN4 PFDN5 PFDN6 PFKL PFKP PFN1 PFN2 PGAM1 PGAM5 PGD PGK1 PGLS PGM1 PGM2 PGM3 PGP PGRMC1 PGRMC2 PHB1 PHB2 PHF5A PHGDH PHPT1 PICALM PIN1 PIP4K2A PIR PITPNA PITPNB PITRM1 PKM PKN1 PLAA PLBD2 PLCB3 PLEC PLEKHO2 PLIN3 PLOD1 PLOD2 PLOD3 PLPBP PLRG1 PLS3 PLXNB2 PML PMM1 PMM2 PMPCA PMPCB PNN PNP PNPO PNPT1 POFUT1 POFUT2 POGLUT3 POLDIP3 POLE3 POLR2B POLR2C POLR2E POP1 POR POSTN POTEI PPA1 PPA2 PPAT PPFIA1 PPIA PPIB PPIC PPID PPIF PPIG PPIH PPIL1 PPIL3 PPIL4 PPM1F PPM1G PPME1 PPP1CA PPP1CB PPP1CC PPP1R12A PPP1R13L PPP1R14B PPP1R18 PPP1R2 PPP1R7 PPP2CA PPP2CB PPP2R1A PPP2R2A PPP2R5D PPP3CA PPP4R1 PPP5C PRAF2 PRCC PRDX1 PRDX2 PRDX3 PRDX4 PRDX5 PRDX6 PREP PREPL PRKACA PRKAR1A PRKAR2A PRKCA PRKCSH PRKG1 PRKRA PRMT5 PRP4K PRPF19 PRPF3 PRPF31 PRPF4 PRPF6 PRPF8 PRPS1 PRPS2 PRPSAP1 PRPSAP2 PRRC1 PRRC2B PSAP PSAT1 PSMA1 PSMA2 PSMA3 PSMA4 PSMA5 PSMA6 PSMA7 PSMB1 PSMB2 PSMB3 PSMB5 PSMB6 PSMB7 PSMB8 PSMC1 PSMC2 PSMC3 PSMC4 PSMC5 PSMC6 PSMD1 PSMD10 PSMD11 PSMD12 PSMD13 PSMD14 PSMD2 PSMD3 PSMD4 PSMD5 PSMD6 PSMD7 PSMD8 PSMD9 PSME1 PSME2 PSME3 PSMF1 PSMG1 PSPC1 PSPH PTBP1 PTGES3 PTGIS PTGR1 PTGS1 PTK7 PTMA PTMS PTP4A2 PTPA PTPN11 PTPN12 PTPN14 PTRH2 PTRHD1 PTX3 PUF60 PURB PVR PXDN PXN PYCR1 PYCR2 PYCR3 PYGB PYM1 QARS1 QDPR QKI RAB10 RAB11A RAB11B RAB11FIP5 RAB13 RAB14 RAB18 RAB1A RAB1B RAB21 RAB23 RAB2A RAB31 RAB3B RAB3GAP1 RAB3GAP2 RAB5A RAB5B RAB5C RAB6A RAB7A RAB8A RABEP2 RABEPK RABGEF1 RAC1 RAC2 RACK1 RAD21 RAD23A RAD23B RAE1 RAI14 RALA RALB RALY RAN RANBP1 RANBP2 RANBP3 RANBP9 RANGAP1 RAP1A RAP1B RAP1GDS1 RAPH1 RARS1 RAVER1 RBBP4 RBBP7 RBM12 RBM14 RBM17 RBM25 RBM28 RBM3 RBM39 RBM4 RBMS2 RBMS3 RBMX RCC1 RCC2 RCN1 RCN3 RDX RECK RECQL REEP5 RELA REPS1 REXO2 RFC4 RFTN1 RGS10 RHOA RHOC RHOG RHOT2 RIC8A RIDA RILPL1 RIPK1 RMDN1 RMDN3 RNASET2 RNF114 RNF126 RNF20 RNH1 RNPEP RNPS1 ROCK2 RPA1 RPA3 RPE RPF2 RPL10 RPL10A RPL11 RPL12 RPL13 RPL13A RPL14 RPL15 RPL17 RPL18 RPL18A RPL19 RPL21 RPL22 RPL22L1 RPL23 RPL23A RPL24 RPL26 RPL27 RPL27A RPL28 RPL29 RPL3 RPL30 RPL31 RPL32 RPL34 RPL35 RPL35A RPL36 RPL36A RPL36AL RPL37A RPL38 RPL4 RPL5 RPL6 RPL7 RPL7A RPL7L1 RPL8 RPL9 RPLP0 RPLP1 RPLP2 RPN1 RPN2 RPRD1A RPRD1B RPS10 RPS11 RPS12 RPS13 RPS14 RPS15 RPS15A RPS16 RPS18 RPS19 RPS2 RPS20 RPS21 RPS23 RPS25 RPS26 RPS27 RPS27A RPS27L RPS28 RPS29 RPS3 RPS3A RPS4X RPS5 RPS6 RPS7 RPS8 RPS9 RPSA RRBP1 RRM2 RRP12 RRP8 RRS1 RSL1D1 RSU1 RTCA RTCB RTN4 RTRAF RUFY1 RUVBL1 RUVBL2 RWDD1 S100A10 S100A11 S100A13 S100A16 S100A4 S100A6 SAFB SAFB2 SAMM50 SAR1A SARNP SARS1 SART1 SASH1 SBDS SCAMP1 SCAMP3 SCARB2 SCCPDH SCFD1 SCOC SCP2 SCRN1 SCUBE3 SCYL1 SDCBP SDF2 SDF2L1 SDF4 SDHA SDHB SDSL SEC13 SEC22B SEC23A SEC23IP SEC24C SEC24D SEC31A SEC61B SEC61G SEC63 SEH1L SEL1L SELENOF SELENOM SEMA7A SEPHS1 SEPTIN11 SEPTIN2 SEPTIN6 SEPTIN7 SEPTIN8 SERBP1 SERPINB1 SERPINB2 SERPINB6 SERPINB8 SERPINB9 SERPINE1 SERPINE2 SERPINH1 SET SETD3 SETD7 SF3A1 SF3A2 SF3A3 SF3B1 SF3B2 SF3B3 SF3B4 SF3B5 SF3B6 SFPQ SFXN1 SFXN3 SGSH SGTA SGTB SH3BGRL SH3BGRL3 SH3GL1 SH3GLB1 SH3KBP1 SHC1 SHMT2 SKIC2 SKIC3 SKIC8 SKP1 SLC1A5 SLC25A24 SLC25A3 SLC25A4 SLC25A5 SLC25A6 SLC3A2 SLK SMAD3 SMAD4 SMARCC1 SMC1A SMC2 SMC3 SMC4 SMG8 SMN1 SMS SMTN SNAP29 SNAPIN SND1 SNRNP200 SNRNP40 SNRNP70 SNRPA1 SNRPC SNRPD1 SNRPD2 SNRPD3 SNRPE SNRPF SNRPG SNRPN SNTB2 SNU13 SNW1 SNX1 SNX12 SNX2 SNX3 SNX4 SNX5 SNX6 SNX9 SOAT1 SOD1 SOD2 SORBS3 SPAG9 SPARC SPART SPATS2L SPCS2 SPR SPTAN1 SPTBN1 SPTLC1 SPTLC2 SQOR SQSTM1 SRA1 SRI SRM SRP14 SRP19 SRP54 SRP68 SRP72 SRP9 SRPRA SRPRB SRRM1 SRRM2 SRRT SRSF1 SRSF11 SRSF2 SRSF3 SRSF5 SRSF7 SRSF9 SSB SSBP1 SSR3 SSR4 SSRP1 ST13 STAM STAM2 STAT1 STAT2 STAT3 STAU1 STIM1 STING1 STIP1 STK10 STK24 STK26 STK38 STK39 STMN1 STOM STOML2 STRAP STRN STT3B STX12 STX4 STX7 STXBP3 SUB1 SUCLA2 SUCLG1 SUCLG2 SUGT1 SUMF2 SUMO2 SUN2 SUPT16H SUPT5H SWAP70 SYAP1 SYNC SYNCRIP SYNE1 SYNPO2 TAF15 TAGLN TAGLN2 TALDO1 TARDBP TARS1 TATDN1 TAX1BP3 TBC1D2 TBC1D23 TBCA TBCB TBL2 TCEA1 TCERG1 TCP1 TEAD1 TECR TES TFCP2 TFG TFRC TGFB1I1 TGFBI TGM2 THBS1 THOC2 THOC3 THRAP3 THUMPD1 THY1 TIA1 TIAL1 TIGAR TIMCC TIMM10 TIMM13 TIMM44 TIMM8A TIMM9 TIMP1 TIMP3 TIPRL TJP2 TKFC TKT TLN1 TLN2 TM9SF2 TM9SF4 TMED10 TMED9 TMEM214 TMEM263 TMEM43 TMF1 TMOD3 TMPO TMSB10 TMSB4X TMTC3 TMX1 TMX3 TNPO1 TNS1 TOLLIP TOM1 TOM1L2 TOMM22 TOMM34 TOMM40 TOMM6 TOMM7 TOMM70 TOP1 TOR1AIP1 TOR1AIP2 TP53BP1 TP53I3 TP53RK TPBG TPD52L2 TPI1 TPM1 TPM2 TPM4 TPMT TPP2 TPR TPRKB TPT1 TRA2A TRA2B TRADD TRAP1 TRIM25 TRIM28 TRIM32 TRIM56 TRIO TRIP10 TRIP4 TRIP6 TRMT112 TRPV2 TSC22D4 TSFM TSG101 TSLIG3A TSLIG3B TSNAX TSR1 TST TTC1 TTC9C TTLL12 TUBA1B TUBA1C TUBB TUBB2A TUBB3 TUBB4B TUBB6 TUBB8 TUFM TWF1 TWF2 TXLNA TXN TXN2 TXNDC12 TXNDC17 TXNDC5 TXNDC9 TXNL1 TXNRD1 TXNRD2 TYMP U2AF2 U2SURP UACA UAP1 UAP1L1 UBA1 UBA2 UBA3 UBA5 UBA6 UBAP2 UBAP2L UBASH3B UBE2D3 UBE2I UBE2K UBE2M UBE2N UBE2O UBE2V1 UBE2V2 UBE2Z UBE4A UBFD1 UBL5 UBP1 UBQLN1 UBQLN2 UBQLN4 UBXN1 UBXN4 UBXN6 UCHL1 UCHL3 UFC1 UFD1 UFL1 UFM1 UGDH UGP2 UNC45A UPF1 UQCRB UQCRC1 UQCRC2 UQCRFS1 UROD USO1 USP10 USP14 USP4 USP47 USP5 USP7 USP8 UTRN VAMP3 VAPA VAPB VARS1 VASN VASP VAT1 VBP1 VCL VCP VDAC1 VDAC2 VDAC3 VIM VPS26A VPS28 VPS29 VPS35 VPS36 VPS37A VPS45 VPS4A VPS4B VTA1 WARS1 WASF2 WASHC4 WASL WDR1 WDR13 WDR3 WDR44 WDR5 WDR70 WNK1 XPNPEP1 XPO1 XRCC5 XRCC6 XRN1 XRN2 YAP1 YARS1 YBX1 YBX3 YLPM1 YTHDF2 YTHDF3 YWHAB YWHAE YWHAG YWHAH YWHAQ YWHAZ ZC3H15 ZC3H4 ZC3HAV1 ZFR ZNRD2 ZW10 ZYX

Column: Table2.XLSX-B_-_Venn_secretome-elements
Caption: Click here for additional data file
Genes (492): A2M ABI3BP ACAN ACLY ACTB ACTC1 ACTG1 ACTN1 ACTN4 ACTR3 ADAMTS1 ADAMTS2 ADAMTSL1 AEBP1 AFP AGRN AHNAK AHSG ALB ALDOA ANXA1 ANXA2 AP2A1 AP2B1 APEX1 APLP2 APP ARCN1 ARHGDIA ARPC1B ARPC2 ARPC3 ARSB ATP5F1B B4GALT1 BASP1 BGN BMP1 C1R C1S C3 CALD1 CALU CAP1 CAPRIN1 CAPZA1 CAPZA2 CAPZB CAVIN1 CCDC80 CCN2 CCT2 CCT3 CCT4 CCT5 CCT6A CCT7 CCT8 CD248 CDC37 CDH2 CDV3 CFL1 CFL2 CIRBP CLEC11A CLIC1 CLIC4 CLSTN1 CLTA CLTC CNDP2 CNN1 CNN2 CNN3 COL12A1 COL18A1 COL1A1 COL1A2 COL2A1 COL3A1 COL4A1 COL4A2 COL5A1 COL5A2 COL5A3 COL6A1 COL6A2 COL6A3 COL8A1 COMP COPG1 CORO1B CRLF1 CRTAP CRYAB CSRP1 CST3 CTHRC1 CTTN CXCL1 CXCL12 CYCS DBN1 DCN DCTN2 DDX39B DKK1 DPYSL2 DSTN DYNC1I2 ECM1 EDF1 EEA1 EEF1A1 EEF1B2 EEF1D EEF1G EEF2 EFEMP1 EFEMP2 EIF1 EIF2S3B EIF4B EIF4H EIF5A ELN EMILIN1 ENO1 ENPP2 EPRS1 ERP29 EXT1 EXT2 EZR FAU FBLN1 FBLN2 FBN1 FBN2 FERMT2 FH FHL2 FKBP10 FKBP1A FLNA FLNB FLNC FSCN1 FST FSTL1 FUBP1 FUS G3BP1 GALNT2 GALNT5 GANAB GAPDH GARS1 GDI2 GPC1 GPI GREM1 GSN GSTP1 H2AX H2BC13 H2BC15 H2BC26 H3C1 H3C10 H3C11 H3C12 H3C2 H3C3 H3C4 H3C6 H3C7 H3C8 H4C1 H4C11 H4C12 H4C13 H4C14 H4C15 H4C2 H4C3 H4C4 H4C5 H4C6 H4C8 H4C9 HARS1 HBA2 HEXB HK1 HLA-C HM13 HMGA1 HMGB1 HNRNPA0 HNRNPA1 HNRNPA2B1 HNRNPA3 HNRNPAB HNRNPC HNRNPD HNRNPDL HNRNPF HNRNPH1 HNRNPK HSP90AB1 HSP90B1 HSPA1B HSPA4 HSPA5 HSPA8 HSPB1 HSPB6 HSPD1 HSPE1 HSPG2 HSPH1 HTRA1 IGFBP3 IGFBP4 IGFBP5 IGFBP6 IGFBP7 ILF2 ILF3 INHBA IPO5 IQGAP1 ISLR ITGBL1 ITIH2 JPT1 KHSRP KPNB1 KRT1 KRT7 KRT9 LAMA2 LAMA4 LAMB1 LAMB2 LAMC1 LASP1 LDHA LDHB LGALS1 LGALS3 LGALS3BP LGMN LMNA LOX LOXL1 LOXL2 LOXL3 LTBP1 LTBP2 LUM MAP1A MAP1B MAP4 MAPRE1 MDH1 MDH2 MFAP5 MFGE8 MIF MMP1 MMP14 MMP2 MOXD1 MRC2 MSN MVP MYH10 MYH9 MYL12A MYL6 NACA NARS1 NIBAN2 NID1 NID2 NONO NPM1 NRP1 NUCB1 NUCB2 NUCLEOLIN OAF OLFML3 P3H1 P4HA1 P4HA2 P4HB PABPC1 PAM PAMR1 PARK7 PCBP2 PCOLCE PCOLCE2 PDAP1 PDIA3 PDIA4 PDIA6 PDLIM1 PDLIM4 PDLIM5 PDLIM7 PDXK PENK PFN1 PGAM1 PGD PGK1 PICALM PKM PLAT PLIN3 PLOD1 PLOD2 PLOD3 PLS3 PPIA PPIB PPIC PPP1CA PPP1CB PRDX1 PRDX2 PRDX4 PRDX5 PRDX6 PRKCSH PRSS23 PSAT1 PSG4 PSG5 PSMA1 PSMA2 PSMA3 PSMA4 PSMA5 PSMA6 PSMA7 PSMB1 PSMB2 PSMB4 PSMB5 PSMC6 PSME1 PSME2 PTBP1 PTX3 PXDN PYGB QSOX1 RACK1 RAD23B RBM3 RBMX RCN1 RCN3 RDX RELN RPL10 RPL12 RPL13 RPL14 RPL17 RPL18 RPL21 RPL24 RPL30 RPL4 RPL5 RPL6 RPL7 RPL7A RPLP0 RPLP1 RPLP2 RPS12 RPS16 RPS18 RPS2 RPS21 RPS27A RPS28 RPS5 RPS6 RPS8 RPSA RRBP1 RSU1 S100A11 S100A4 S100A6 SCUBE3 SDF4 SEC23A SEMA7A SEPTIN11 SEPTIN7 SEPTIN9 SERBP1 SERPINB2 SERPINE1 SERPINE2 SERPINF1 SERPINH1 SET SF3A1 SF3B3 SFPQ SND1 SNRPD1 SNRPD2 SNRPD3 SPARC SPOCK1 SPTAN1 SPTBN1 SRPX SSB STAT1 STC2 STIP1 STMN1 SUB1 SULF1 SYNCRIP TAGLN TAGLN2 TARS1 TBCA TCP1 TFPI TGFBI TGM2 THBS1 THBS2 TIMP1 TIMP2 TIMP3 TINAGL1 TKT TLN1 TMSB10 TNC TNFRSF11B TNXB TPI1 TPM2 TPM4 TRA2B TRIM28 TUBA1B TUBB TUBB4B TUBB6 TWF2 TXNDC5 TXNRD1 UBA1 UCHL1 UGDH VASN VAT1 VCAN VCL VCP VEGFC VIM VTN WARS1 WDR1 XRCC5 XRCC6 XYLT1 YBX1 YWHAE YWHAG YWHAH YWHAZ ZYX

Column: Table4.XLS-CTRL_whole_cell_proteome-2000-2021_QIAGEN_All_rights_reserved
Caption: Click here for additional data file
Genes (184): ARID5B ARNT ATF1 ATF4 ATF6 ATF7IP ATN1 BACH1 BARX2 BRCA1 BRD7 BTG2 CALR CCND1 CDKN2A CEBPB CLOCK CNBP COPS5 CREB3 CREB3L1 CREB3L2 CRTC1 CTNNB1 DDIT3 DNAJB6 DRAP1 E2F1 E2F4 E2F5 E2F6 ELL2 EPAS1 ERG ESRRA ETV4 ETV5 EZH2 FEZF1 FLI1 FOS FOSB FOSL1 FOXM1 FOXO1 FOXO3 FOXO4 FUS GATA4 GATA6 GTF2I H2AX HAND2 HDAC2 HEXIM1 HEY1 HIC1 HIF1A HMGA1 HNF4A HOXA10 HOXA4 HOXA9 HOXC8 HOXD10 HOXD3 HSF1 HSF2 HTT ID3 ING1 IRF2 IRF4 JUN JUNB KDM3A KDM5A KDM5B KEAP1 KLF11 KLF15 KLF2 KLF3 KLF6 LPXN MAFG MAFK MAX MBD2 MDM4 MED30 MEF2D MKX MLXIPL MRTFA MRTFB MXD1 MXI1 MYC MYCBP MYCL MYCN MYOCD MYOD1 NCOA3 NCOA4 NEUROG1 NFE2L1 NFE2L2 NFKBIA NFYA NFYB NFYC NKX2-3 NOSTRIN NRF1 ONECUT1 PAX3 PAX5 PDLIM1 PDX1 PFDN5 PHF12 PITX2 PKNOX1 PML PPARGC1A PPARGC1B RB1 RFX1 RRP1B RUVBL1 SF1 SIN3B SMAD2 SMAD3 SMAD7 SMARCA4 SMARCB1 SMYD1 SNAI1 SNAI2 SP1 SP100 SP110 SP2 SP3 SPDEF SPZ1 SREBF1 SREBF2 SRF SRSF2 SSRP1 STAT4 SUPT16H TCF3 TCF4 TCF7L2 TEAD1 TEAD2 TEAD3 TERF2 TFAM TFAP2A TFAP2C TFE3 TFEB TP53 TP63 TP73 TSG101 TWIST1 USF2 VDR VHL WBP2 WT1 XBP1 YAP1 YY1 ZBED6 ZBTB7B ZEB1

Column: Table4.XLS-3mM_Metf_whole_cell_proteome-2000-2021_QIAGEN_All_rights_reserved
Caption: Click here for additional data file
Genes (195): ARID5B ARNT ARNT2 ATF1 ATF4 ATF6 ATN1 BACH1 BARX2 BHLHE40 BRCA1 BRCA2 BRD7 BTG2 CALR CCND1 CDKN2A CEBPA CEBPB CLOCK CNBP COPS5 CREB3 CREB3L1 CREB3L2 CRTC1 CTNNB1 DDIT3 DNAJB6 E2F1 E2F3 E2F4 E2F5 E2F6 ELK3 ELL2 EOMES EPAS1 ERG ESRRA ETV4 ETV5 EZH2 FEZF1 FLI1 FOS FOSL1 FOXK2 FOXM1 FOXO1 FOXO3 FUS GATA1 GATA4 GATA6 GTF2H4 GTF2I H2AX HAND2 HDAC6 HES3 HEXIM1 HEY1 HIC1 HIF1A HMGA1 HNF1B HNF4A HOXA4 HOXA9 HOXC8 HOXD10 HOXD3 HSF1 HSF2 HTT ING1 IRF2 IRF4 IRF5 JUN JUNB KDM3A KDM5A KEAP1 KLF11 KLF15 KLF2 KLF3 LDB1 LMO2 LPXN MAFG MAFK MAX MDM2 MDM4 MED30 MEF2D MEOX2 MKX MLXIPL MRTFA MRTFB MXD1 MXI1 MYC MYCBP MYCL MYCN MYOCD MYOD1 NCOA3 NEUROG1 NFE2L1 NFE2L2 NFKBIA NFYB NFYC NKX2-3 NOC2L NOSTRIN NOTCH1 NRF1 ONECUT1 PAX3 PAX6 PBX1 PDLIM1 PDX1 PFDN5 PITX2 PML PPARGC1A PPARGC1B RB1 RFX1 RRP1B SF1 SIRT1 SMAD2 SMAD3 SMAD7 SMARCB1 SMYD1 SNAI1 SNAI2 SP1 SP110 SP2 SP3 SPDEF SPZ1 SREBF1 SREBF2 SRF SSRP1 STAT4 SUPT16H TBP TBX5 TCF3 TCF4 TCF7L2 TEAD1 TEAD2 TEAD3 TERF2 TFAM TFAP2A TFAP2C TFE3 TFEB TGFB1I1 TP53 TP63 TP73 TSG101 TWIST1 USF1 USF2 VAV2 VDR VHL WT1 XBP1 YAP1 YY1 ZBTB33 ZBTB7A ZBTB7B ZEB1 ZFHX3 ZNF148 ZNF746

Column: Table4.XLS-6mM_Metf_whole_cell_proteome-2000-2021_QIAGEN_All_rights_reserved
Caption: Click here for additional data file
Genes (194): ARID5B ARNT ASXL1 ATF1 ATF4 ATF6 ATN1 BACH1 BARX2 BCL6 BHLHE40 BRCA1 BRCA2 BRD7 BTG2 CALR CCND1 CEBPA CEBPB CNBP COPS5 CREB3 CREB3L1 CREB3L2 CTNNB1 DDIT3 DNAJB6 DNMT3L DRAP1 E2F1 E2F4 E2F5 EGR1 ELK3 ELL2 EPAS1 EPC1 ERG ESRRA ETV4 ETV5 EZH2 FHL2 FLI1 FOS FOSL1 FOXK1 FOXK2 FOXM1 FOXO3 FUS GABPA GATA1 GATA4 GATA6 GLI1 GLIS2 GTF2H4 GTF2I H2AX HAND2 HEXIM1 HEY1 HIF1A HMGA1 HNF1B HNF4A HOXA10 HOXA4 HOXA9 HOXC8 HOXD10 HOXD3 HSF1 HSF2 HTT IRF2 IRF4 JUN JUNB KDM3A KDM5A KDM5B KEAP1 KLF11 KLF15 KLF2 KLF3 LDB1 LMO2 LPXN MAFK MAX MDM4 MECP2 MED30 MEF2D MLXIPL MRTFA MRTFB MXD1 MXI1 MYC MYCBP MYCL MYCN MYOCD MYOD1 NEUROG1 NFE2L1 NFE2L2 NFKBIA NFYA NFYB NFYC NKX2-3 NOC2L NOSTRIN NOTCH1 NRF1 ONECUT1 PAX3 PBX1 PDLIM1 PDX1 PFDN5 PLAG1 PML PPARGC1A PPARGC1B RB1 RELA RFX1 RRP1B RUNX2 RUNX3 RUVBL1 SATB1 SF1 SIN3B SIRT1 SMAD2 SMAD3 SMAD4 SMAD7 SMARCA4 SMARCB1 SMYD1 SNAI1 SNAI2 SP1 SP100 SP110 SP2 SP3 SPDEF SPZ1 SREBF1 SREBF2 SRF SRSF2 SSRP1 STAT4 SUPT16H TBP TBX5 TCF4 TERF2 TFAM TFAP2A TFAP2C TFE3 TFEB TGFB1I1 TP53 TP63 TP73 TRRAP TWIST1 USF1 USF2 VAV2 VDR VHL WBP2 WT1 XBP1 YAP1 YY1 ZBTB7B ZEB1 ZFHX3 ZNF143 ZNF148

Column: Table4.XLS-9mM_Metf_whole_cell_proteome-2000-2021_QIAGEN_All_rights_reserved
Caption: Click here for additional data file
Genes (203): APBB1 ARID5B ARNT ATF3 ATF4 ATF6 ATN1 BACH1 BARX2 BCL6 BHLHE40 BRCA1 BRCA2 BRD7 BTG2 CALR CCND1 CDKN2A CEBPA CEBPB CLOCK CNBP COPS5 CREB3 CREB3L1 CREB3L2 CRTC1 CTNNB1 DDIT3 DNAJB6 DRAP1 E2F1 E2F4 E2F5 EBF1 EGR1 EPAS1 ERG ESRRA ETS1 ETV4 ETV5 EZH2 FHL2 FLI1 FOS FOXC2 FOXD2 FOXM1 FOXO1 FOXO3 FOXO4 FUBP1 FUS GATA1 GATA4 GATA6 GLI1 GTF2H4 GTF2I H2AX HAND2 HDAC2 HDAC6 HEXIM1 HEY1 HIF1A HMGA1 HNF4A HOXA10 HOXA4 HOXA9 HOXC8 HOXD10 HOXD3 HSF1 HSF2 HTT ING1 IRF4 JUN JUNB KDM3A KDM5A KEAP1 KLF11 KLF15 KLF2 KLF3 LPXN MAFB MAFF MAFK MAX MDM2 MDM4 MECP2 MEF2D MEOX2 MKX MLXIPL MRTFA MRTFB MXD1 MXI1 MYB MYBL2 MYC MYCBP MYCL MYCN MYOCD NCOA3 NEUROG1 NFE2L1 NFE2L2 NFKBIA NFYA NFYB NFYC NKX2-3 NOC2L NOSTRIN NOTCH1 NOTCH3 NOTCH4 NRF1 ONECUT1 PAX3 PDLIM1 PDX1 PFDN5 PITX2 PML PPARGC1A PPARGC1B RB1 RCOR1 RELA RFX1 RRP1B RUNX1 RUNX2 RUNX3 RUVBL1 SATB1 SF1 SIN3B SIRT1 SKIL SMAD2 SMAD3 SMAD7 SMARCA4 SMYD1 SNAI1 SNAI2 SP1 SP110 SP2 SP3 SPDEF SPZ1 SREBF1 SRF SRSF2 SSRP1 STAT4 STAT6 SUPT16H TBP TBX5 TCF3 TCF4 TEAD2 TEAD3 TFAM TFAP2A TFAP2C TFAP2D TFEB TGFB1I1 THOC1 TP53 TP63 TP73 TRRAP TSC22D1 TWIST1 USF1 VDR VHL WT1 XBP1 YAP1 YY1 ZBTB33 ZBTB7B ZEB1 ZFHX3 ZNF143 ZNF148 ZNF667

Column: Table4.XLS-Venn_whole_cell_proteome-elements
Caption: Click here for additional data file
Genes (91): ARNT ARNT2 ATF4 ATF6 BRCA1 BRD7 CEBPA CEBPB CREB3L1 CREB3L2 CRTC1 CTNNB1 E2F1 EGR1 ELL2 EPAS1 ERG ESRRA ETS1 ETV4 FLI1 FOS FOSL1 FOXM1 FOXO1 GLI1 H2AX HIF1A HOXD3 HSF1 HSF2 IRF2 JUNB KDM3A KLF15 MEF2D MLXIPL MRTFA MRTFB MYB MYC MYCBP MYCL MYCN MYOD1 NCOA3 NFE2L1 NFE2L2 NFYA NKX2-3 NOTCH3 NRF1 PFDN5 PPARGC1A PPARGC1B RB1 RELA RUVBL1 SMAD2 SMAD3 SMAD4 SMARCA4 SMARCB1 SMYD1 SP1 SP3 SPZ1 SREBF1 SREBF2 SRF STAT4 TCF3 TCF4 TCF7L2 TEAD1 TEAD2 TEAD3 TFE3 TFEB TP53 TP63 TWIST1 USF1 USF2 VDR WBP2 XBP1 YAP1 YY1 ZBTB7B ZEB1

Column: Table4.XLS-CTRL_secretome-2000-2021_QIAGEN_All_rights_reserved
Caption: Click here for additional data file
Genes (293): ACTN4 AFF4 APBB1 ARNT ARNT2 ATF3 ATF4 ATF6 ATN1 BARX2 BMI1 BRCA1 BRD7 CALR CARM1 CCND1 CDKN2A CEBPA CEBPB CLOCK CNBP CREB1 CREB3L1 CREB3L2 CREM CRTC1 CTNNB1 CUX1 DACH1 DAXX DDIT3 DNAJB6 DRAP1 E2F1 E2F3 E2F4 EAF2 ECD EGR1 EHF ELF3 ELK3 ELOC EOMES EPAS1 ERG ESRRA ETS1 ETV4 ETV5 EZH2 FEV FEZF1 FHL2 FLI1 FOS FOSB FOSL1 FOSL2 FOXA1 FOXC2 FOXG1 FOXL2 FOXM1 FOXO1 FOXO3 FOXO4 FOXP3 FUS GATA3 GATA4 GATA5 GATA6 GLI1 GLIS2 GMNN GTF2I H2AX HAND2 HDAC1 HDAC2 HDAC3 HDAC6 HEXIM1 HIC1 HIF1A HLTF HMGA1 HMGB2 HNF1A HNF1B HNF4A HOXA10 HOXA4 HOXB5 HOXC8 HOXD10 HOXD3 HSF1 HSF2 HTATIP2 HTT ID1 ID4 ING1 ING2 IRF2 IRF2BP1 IRF4 JUN JUNB JUND KAT2B KAT5 KDM3A KLF11 KLF17 KLF2 KLF3 KLF4 LDB1 LEF1 LMO2 MAFB MAFF MAX MDM2 MDM4 MECOM MECP2 MED1 MED16 MED4 MEF2C MEF2D MEOX2 MITF MKX MLIP MLXIPL MRTFA MRTFB MTA3 MYB MYBL2 MYC MYCBP MYCL MYCN MYF6 MYOCD MYOD1 NANOG NAT8 NCOA3 NEUROG1 NFAT5 NFATC4 NFE2L1 NFE2L2 NFIC NFKB1 NFKBIA NFYA NFYB NFYC NKX2-8 NKX3-2 NOSTRIN NOTCH1 NOTCH3 NPAS1 NPAS3 ONECUT1 PAX3 PAX5 PAX7 PBX1 PCGF2 PDX1 PIAS4 PITX2 PKNOX1 PKNOX2 PLAG1 PML POU5F1 PPARGC1A PTTG1 RAD21 RB1 RBM39 RCOR1 RELA RFX1 RFX2 RFX5 RRP1B RUNX1 RUNX2 RUNX3 SATB1 SCX SETBP1 SF1 SIM1 SIM2 SIN3A SIN3B SIRT1 SKIL SMAD1 SMAD2 SMAD3 SMAD4 SMAD7 SMARCA4 SMARCB1 SMARCD3 SMYD1 SNAI1 SNAI2 SOX1 SOX17 SOX2 SOX3 SOX4 SOX5 SOX6 SOX7 SOX9 SP1 SP100 SP2 SP3 SPDEF SPZ1 SREBF1 SRF SRSF2 SSRP1 STAT3 STAT4 STAT5B STAT6 SUPT16H TAF4 TAF4B TBX5 TBXT TCF21 TCF3 TCF4 TCF7L2 TEAD1 TEAD2 TEAD3 TEAD4 TFAM TFAP2A TFAP2C TFAP4 TFEC TGFB1I1 TP53 TP63 TP73 TRIM24 TRIM28 TSC22D1 TWIST1 TWIST2 USF2 VDR VHL WBP2 WT1 WWC1 WWTR1 XBP1 YAP1 YBX1 YY1 ZBTB33 ZEB1 ZFHX3 ZNF148 ZNF219 ZNF224 ZNF277 ZNF384 ZNF410 ZNF76

Column: Table4.XLS-3mM_Metf_secretome-2000-2021_QIAGEN_All_rights_reserved
Caption: Click here for additional data file
Genes (272): ACTN4 APBB1 ARNT ARNT2 ATF1 ATF2 ATF3 ATF4 ATF6 ATN1 BCL6 BMI1 BRCA1 BRD7 CALR CBL CCND1 CDKN2A CEBPA CEBPB CITED2 CNBP CREB3 CREB3L1 CREB3L2 CREBZF CRTC1 CTNNB1 DACH1 DAXX DDIT3 DNAJB6 DRAP1 E2F1 E2F3 ECD EGR1 ELK3 ELOC EOMES EP300 EPAS1 ERG ESRRA ETS1 ETV4 ETV5 EZH2 FEV FEZF1 FHL2 FLI1 FOS FOSB FOSL1 FOSL2 FOXC1 FOXC2 FOXM1 FOXO1 FOXO3 FOXO4 FOXP3 FUS GATA4 GATA6 GLI1 GLIS2 GTF2I H2AX HAND2 HDAC1 HDAC2 HDAC6 HES6 HEXIM1 HIF1A HLTF HMGA1 HMGB2 HNF1B HNF4A HOXA10 HOXA11 HOXA4 HOXB5 HOXB8 HOXC8 HOXD10 HOXD3 HSF1 HSF2 HTATIP2 HTT ID1 ID4 ING2 IRF2 IRF4 IRF5 JMY JUN JUNB JUND KAT2B KAT5 KDM3A KDM5A KLF11 KLF17 KLF2 KLF3 KLF4 LEF1 LPXN MAFB MAX MDM2 MDM4 MECOM MECP2 MED16 MED4 MEF2C MEF2D MITF MKX MLX MLXIPL MRTFA MRTFB MYB MYBL2 MYC MYCBP MYCL MYCN MYF6 MYOCD MYOD1 NANOG NAT8 NCOA3 NEUROG1 NFAT5 NFATC4 NFE2L1 NFE2L2 NFIC NFKB1 NFKBIA NFYA NFYB NFYC NIBAN2 NKX2-3 NOSTRIN NOTCH1 NOTCH3 NPAS1 NPAS3 ONECUT1 PAX3 PAX5 PBX1 PDX1 PIAS4 PITX2 PKNOX1 PKNOX2 PLAG1 PML PPARGC1A PRDM16 PURB RB1 RBM39 RCOR1 RELA RFX1 RFX2 RFX5 RRP1B RUNX1 RUNX2 RUNX3 SATB1 SCX SF1 SIM1 SIM2 SIN3A SIN3B SIRT1 SKIL SMAD1 SMAD2 SMAD3 SMAD4 SMAD7 SMARCA4 SMARCB1 SMARCD3 SMYD1 SNAI1 SNAI2 SOX17 SOX2 SOX7 SOX9 SP1 SP100 SP110 SP2 SP3 SPDEF SPI1 SPZ1 SRA1 SREBF1 SRF SRSF2 SSRP1 STAT3 STAT4 STAT6 SUPT16H TAF4 TAF4B TBP TBX5 TCF21 TCF4 TCF7L2 TEAD1 TEAD2 TEAD3 TEAD4 TFAM TFAP2A TFAP2C TFE3 TFEC TGFB1I1 TP53 TP63 TP73 TRIM24 TRPS1 TSC22D1 TWIST1 TWIST2 USF2 VDR VHL WBP2 WT1 WWC1 WWTR1 XBP1 YAP1 YBX1 YY1 ZEB1 ZFHX3 ZNF148 ZNF219 ZNF224 ZNF277 ZNF384 ZNF410 ZNF76

Column: Table4.XLS-6mM_Metf_secretome-2000-2021_QIAGEN_All_rights_reserved
Caption: Click here for additional data file
Genes (287): ACTN4 APBB1 ARNT ARNT2 ATF1 ATF3 ATF4 ATF6 ATN1 BCL6 BMI1 BRCA1 BRD7 CALR CARM1 CCND1 CDKN2A CEBPA CEBPB CEBPD CITED2 CNBP CREB1 CREB3 CREB3L1 CREB3L2 CREBZF CRTC1 CTNNB1 CUX1 DACH1 DAXX DDIT3 DNAJB6 E2F1 E2F3 E2F4 EAF2 ECD EGR1 EHF ELK3 ELOC EOMES EP300 EPAS1 ERG ESRRA ETS1 ETV4 ETV5 EZH2 FEV FEZF1 FLI1 FOS FOSB FOSL1 FOSL2 FOXA2 FOXC2 FOXM1 FOXO1 FOXO3 FOXO4 FOXP3 FUS GATA3 GATA4 GATA6 GLI1 GLIS2 GTF2I H2AX HAND2 HDAC1 HDAC2 HDAC3 HDAC6 HES6 HEXIM1 HIF1A HLTF HMGA1 HMGB2 HNF1A HNF1B HNF4A HOXA10 HOXA11 HOXA4 HOXB5 HOXB8 HOXC8 HOXD10 HOXD3 HSF1 HSF2 HTATIP2 HTT ID1 ID4 ING2 IRF2 IRF4 JMY JUN JUNB JUND KAT2B KAT5 KDM3A KLF11 KLF17 KLF2 KLF3 KLF4 KLF6 LEF1 LPXN MAFB MAX MDM2 MDM4 MECOM MECP2 MED16 MED4 MEF2C MEF2D MEOX2 MITF MKX MLXIPL MRTFA MRTFB MSX2 MYB MYBL2 MYC MYCBP MYCL MYCN MYF6 MYOCD MYOD1 NANOG NAT8 NCOA3 NEUROG1 NFATC4 NFE2L1 NFE2L2 NFKB1 NFKBIA NFYA NFYB NFYC NIBAN2 NKX2-1 NKX2-8 NKX3-2 NOSTRIN NOTCH1 NOTCH3 NPAS1 NPAS3 ONECUT1 PAX3 PAX5 PBX1 PCGF2 PDLIM1 PDX1 PIAS4 PITX2 PKNOX1 PKNOX2 PLAG1 PML POU5F1 PPARGC1A PPARGC1B PRDM1 PSIP1 PTTG1 PURB RB1 RBM39 RCOR1 RELA RFX1 RFX2 RFX3 RFX5 RRP1B RUNX1 RUNX2 RUNX3 SATB1 SCX SF1 SIM1 SIM2 SIN3A SIN3B SIRT1 SKIL SMAD1 SMAD2 SMAD3 SMAD4 SMAD7 SMARCA4 SMARCD3 SMYD1 SNAI1 SNAI2 SOX17 SOX4 SOX5 SOX6 SOX7 SOX9 SP1 SP100 SP2 SP3 SPDEF SPI1 SPZ1 SRA1 SREBF1 SRF SRSF2 SSRP1 STAT3 STAT6 SUPT16H TAF4 TAF4B TBP TBX5 TBXT TCF21 TCF3 TCF4 TCF7L2 TEAD1 TEAD2 TEAD3 TEAD4 TFAM TFAP2A TFAP2C TFAP4 TFE3 TFEC TGFB1I1 TP53 TP63 TP73 TRIM24 TRPS1 TSC22D1 TWIST1 TWIST2 USF1 USF2 VDR VHL WBP2 WT1 WWC1 WWTR1 XBP1 YAP1 YBX1 YY1 ZBTB20 ZEB1 ZFHX3 ZNF148 ZNF219 ZNF384 ZNF410 ZNF76

Column: Table4.XLS-9mM_Metf_secretome-2000-2021_QIAGEN_All_rights_reserved
Caption: Click here for additional data file
Genes (287): ACTN4 AFF4 APBB1 ARNT ARNT2 ATF1 ATF2 ATF3 ATF4 ATF6 ATN1 BARX2 BCL6 BRCA1 BRD7 CALR CARM1 CBL CCND1 CDKN2A CEBPA CEBPB CREB1 CREB3 CREB3L1 CREB3L2 CREBZF CRTC1 CTNNB1 CUX1 DACH1 DAXX DDIT3 DNAJB6 DRAP1 E2F1 E2F3 E2F4 ECD EGR1 EHF EHMT2 ELOC EOMES EPAS1 ERG ESRRA ETS1 ETV4 ETV5 EZH2 FEZF1 FHL2 FLI1 FOS FOSB FOSL1 FOSL2 FOXA2 FOXC2 FOXM1 FOXO1 FOXO3 FOXO4 FOXP3 FUS GATA3 GATA4 GATA6 GLI1 GLIS2 GMNN GTF2I H2AX HAND2 HDAC1 HDAC2 HDAC3 HDAC6 HES6 HEXIM1 HEY1 HIF1A HLTF HMGA1 HMGB2 HNF1B HNF4A HOXA10 HOXA11 HOXA4 HOXB5 HOXB8 HOXC8 HOXD10 HOXD3 HSF1 HSF2 HTATIP2 HTT ID1 ID4 ING2 IRF2 IRF4 IRF5 JUN JUNB JUND KAT2B KDM3A KLF11 KLF17 KLF2 KLF3 KLF4 LDB1 LEF1 LMO2 LPXN MAFB MAFF MAFG MAFK MAX MDM4 MECOM MECP2 MED1 MED16 MEF2C MEF2D MKX MLX MLXIPL MRTFA MRTFB MSX2 MTA3 MYB MYBL2 MYC MYCBP MYCL MYCN MYF6 MYOCD MYOD1 NANOG NAT8 NCOA3 NEUROG1 NFATC4 NFE2L1 NFE2L2 NFIX NFKB1 NFKBIA NFYA NFYB NIBAN2 NKX2-1 NOSTRIN NOTCH1 NOTCH2 NOTCH3 NOTCH4 NPAS1 NPAS3 PAX3 PAX5 PBX1 PCGF2 PDLIM1 PDX1 PITX2 PKNOX1 PKNOX2 PML POU5F1 PPARGC1A PRDM1 PTTG1 RAD21 RB1 RCOR1 RELA RFX1 RFX2 RFX5 RRP1B RUNX2 RUNX3 SATB1 SCX SF1 SIM1 SIM2 SIN3A SIN3B SIRT1 SKIL SMAD1 SMAD2 SMAD3 SMAD4 SMAD7 SMARCA4 SMARCB1 SMARCD3 SMYD1 SNAI1 SNAI2 SOX1 SOX11 SOX17 SOX2 SOX3 SOX6 SOX7 SOX9 SP1 SP100 SP2 SP3 SPDEF SPI1 SPZ1 SRA1 SREBF1 SRF SRSF2 SSRP1 STAT3 STAT4 STAT5B STAT6 SUPT16H TAF4 TAF4B TBP TBX5 TBXT TCF21 TCF4 TCF7L2 TEAD1 TEAD2 TEAD3 TEAD4 TFAM TFAP2A TFAP2C TFAP4 TFE3 TFEC TGFB1I1 TP53 TP63 TP73 TRIM24 TRPS1 TSC22D1 TSHZ3 TWIST1 TWIST2 USF1 USF2 VDR VHL WBP2 WDR5 WT1 WWC1 WWTR1 XBP1 YAP1 YBX1 YY1 ZEB1 ZEB2 ZFHX3 ZNF148 ZNF219 ZNF224 ZNF384 ZNF410
